Paper: PMC12675576
Source: Rummagene, which extracts columns of genes from supplementary tables. Genes are given as human symbols even where the study used another organism, and not in the table's order.

Column: 41531_2025_Article_1195.nxml-Table_1-Mask; 41531_2025_1195_MOESM1_ESM.pdf-1-JAG1
Genes (9): ATP5F1C, COMMD9, JAG1, MGST2, NMBR, OPA1, RCBTB1, RGMB, SNX13
